Paper: PMC5844555
Gene lists read by software from the paper's tables and supplementary files (Rummagene). Names were converted to human gene symbols, whatever the organism studied; row order is not kept.

Column: pone.0194017.s008.xlsx-cancer_genes-gene; pone.0194017.s009.xlsx-Sheet1-gene; pone.0194017.s005.xlsx-3_UTR_reporter_screen-gene; pone.0194017.s005.xlsx-RT-qPCR_screen-gene
Caption: and empirically validated, checking both primer efficiency and specificity. Primer sequences are provided in **S5 Table**  RT-qPCR primers.Forward and reverse primer sequences for reference genes and the cancer genes under study in the RT-qPCR screening.(XLSX)  Click here for additional data file
Genes (17): ALK, BRCA1, BRCA2, EZH2, FBXW7, HRAS, MYB, MYC, MYCN, MYT1L, NOTCH1, PALB2, PHF6, PHOX2B, RB1, TP53, ZEB2

Column: pone.0194017.s007.xlsx-Sheet1-gene
Caption: C to A and U to G were introduced. Mutagenesis primers are listed in **S4 Table**  Site-directed mutagenesis primers.Primer sequences for site-directed mutagenesis of canonical binding sites in 3’ UTR reporter constructs for the cancer genes under study.(XLSX)  Click here for additional data file
Genes (5): MYB, MYC, MYCN, NOTCH1, PHF6

Column: pone.0194017.s006.xlsx-Sheet1-gene
Caption: An overview of PubMed IDs for publications reporting on these interactions is given in **S3 Table**  PMIDs established interactions.PubMed IDs (PMIDs) of publications describing established miRNA interactions for the cancer genes under study.(XLSX)  Click here for additional data file
Genes (14): ALK, BRCA1, EZH2, FBXW7, HRAS, MYB, MYC, MYCN, NOTCH1, PHF6, PHOX2B, RB1, TP53, ZEB2

Column: pone.0194017.s004.xlsx-Sheet1-gene
Caption: is supported by information from the Cancer Gene Census (cancer.sanger.ac.uk/cancergenome/projects/census/) and selected publications (see **S1 Table**)  PMIDs cancer gene selection.PubMed IDs (PMIDs) of publications describing the involvement of the cancer genes under study in different cancer entities.(XLSX)  Click here for additional data file
Genes (16): ALK, BRCA1, BRCA2, EZH2, FBXW7, HRAS, MYB, MYC, MYCN, MYT1L, PALB2, PHF6, PHOX2B, RB1, TP53, ZEB2
